Gene lists read by software from the paper's tables and supplementary files (Rummagene). Names were converted to human gene symbols, whatever the organism studied; row order is not kept.

Genes (63): ACOX1 ACSBG2 ACTN2 ADIPOQ BCL6 BIRC2 BMP5 CACNA1D CAMKK1 CAV3 CDH1 CDKN1A CHAD CLDN1 CLDN2 CTNNBIP1 DGKZ EIF4EBP1 ELOVL1 EPB41 ERBB4 FADS2 FGFR3 FLT4 FOS FOXO3 FST GJA1 GPX8 HACL1 HBEGF IL6 ITPR1 KDR KLF2 LCAT LPAR1 MAP3K5 MYLK2 NFKBIA NTRK2 PAK1 PDGFB PDGFC PDGFRA PIK3CB PLD4 PLPP1 PPARA PPP1CC PRKAA2 PRKAG2 PTPRR SCD SDC4 SFRP2 SGK1 SOCS3 STMN1 TGFB3 THBS1 TNFSF10 ZYX
Column: 12864_2019_6094_MOESM14_ESM.xlsx-Sheet8-Unnamed_6
Caption: 1659, 1607 and 1331 differentially expressed miRNA-mRNA pairs were identified from the combinations of z**14**  Additional file 14. The miRNA-target gene pairs enriched in the pathway of interest

Paper: PMC6815035
